Paper: PMC11528210
Gene lists read by software from the paper's tables and supplementary files (Rummagene). Names were converted to human gene symbols, whatever the organism studied; row order is not kept.

Column: cd-24-0177_supplemental_figures_1-11_suppsf1-11.pdf-10-Unnamed_22
Genes (6): MYC, MET, ABCB1, KRAS, CDK6, CDK8
